Paper: PMC7617896
Gene lists read by software from the paper's tables and supplementary files (Rummagene). Names were converted to human gene symbols, whatever the organism studied; row order is not kept.

Column: EMS206836-supplement-Supplementary_information.pdf-53-Unnamed_0
Genes (21): BIRC3, CCL3, CCL4L2, CDKN1A, CSRNP1, DNAJA1, DNAJB1, DUSP4, EGR1, FOSB, HSPA1A, HSPA1B, ITM2C, NR4A1, PDE4B, PHLDA1, RGS1, SCGB1A1, SCGB3A1, SERTAD1, TNFSF9

Column: EMS206836-supplement-Supplementary_information.pdf-54-RGCC
Genes (24): ALOX5AP, BTG2, CAPG, CCL4, CD69, CD74, CORO1B, CRIP1, DUSP1, DYNLL1, FOS, HLA-DRB1, HSP90AA1, JUNB, KLF6, LGALS1, NFKBIA, NR4A2, PPP1R15A, PTPRCAP, RPS4Y1, S100A11, TNFAIP3, ZFP36

Column: EMS206836-supplement-Supplementary_information.pdf-57-CD69
Genes (8): BST2, CCR2, CD40, CD86, IL10, IL17A, IL22, PTPRC
